Paper: PMC12602565
Gene lists read by software from the paper's tables and supplementary files (Rummagene). Names were converted to human gene symbols, whatever the organism studied; row order is not kept.

Column: 520_2025_10164_MOESM1_ESM.xlsx-CINAHL_571-
Genes (14): PSMD1, RPS13, RPS15, RPS16, RPS17, RPS18, RPS19, RPS20, RPS21, RPS23, RPS24, RPS25, RPS26, RPS5
